Paper: PMC8082938
Gene lists read by software from the paper's tables and supplementary files (Rummagene). Names were converted to human gene symbols, whatever the organism studied; row order is not kept.

Column: 12943_2021_1367_MOESM2_ESM.xlsx-Additional_File_2-ENSG_ID
Caption: expression data from colon tumor CAFs and NFs were compared (Additional files 1 and **2**)  Additional file 2 List of 596 protein-coding genes defined by the “CAF signature”, including: gene symbol; gene description; ENSEMBL gene id; and statistical parameters provided by the SAM algorithm (i.e. fold change in log2 scale, statistic parameter d value, and p value) in the analysis of differential expression
Genes (520): AAR2 ABCC8 ACAD8 ACD ACP5 ACSF2 ADAMTS2 ADCK1 AHCY AIMP2 AKR1A1 ALG3 AMIGO1 ANGPTL4 ANLN AP3M2 APEH APEX2 APH1A ARAF ARF3 ARHGAP11A ARHGEF11 ARHGEF5 ARSA ASB13 ASPM ATAD3C ATG101 ATP13A2 ATP6V0B ATP6V0D1 ATP6V1G1 AXIN1 B3GLCT B3GNT9 BBLN BCL2L1 BEND3 BET1L BLTP2 BRAT1 BRI3 BRI3BP BUB1 BUD23 C1orf105 C1orf56 C9orf78 CAB39L CABLES2 CADM4 CAP2 CBX4 CBY1 CCDC134 CCL11 CCL3 CCND1 CD177 CD53 CDC34 CDH24 CDIPT CENPF CEP55 CERS4 CHCHD6 CHI3L1 CIAO2B CIAO3 CIB1 CLDN34 CLMB CLPP CLPTM1 CMKLR1 CMTM4 CNPPD1 CNTN4 COL8A2 COPE COPRS COPS3 COQ6 COX6B2 CPB2 CPNE8 CPO CPQ CPSF1 CPSF4 CPXM2 CST2 CSTF2 CT45A10 CTCF CTSF CTSH CWF19L1 CXCL16 CYC1 CYP11B1 CYP2F1 DCAF15 DCLRE1B DEF8 DGCR2 DGCR6L DHRS7B DHRS7C DHX16 DHX30 DKK1 DLGAP5 DNAAF5 DNASE2 DPAGT1 DUS1L DUSP22 DUSP3 DVL3 EDF1 EEFSEC EFHD2 EFNA3 EFNB3 EIF4E1B ELOVL6 ENG EPAS1 EPS15L1 ERAL1 ERP29 ETV1 ETV5 EVI2A EXOSC2 FAAP24 FAM168A FAM89A FBF1 FBXL22 FBXO31 FBXW5 FCAR FCGRT FGFR1 FLII FLYWCH2 FOXC1 FTSJ3 GALNS GATA3 GATD1 GDF15 GEMIN6 GET3 GFUS GGTLC2 GLI4 GLMP GNPTG GORASP1 GPAT4 GPKOW GPRIN2 GRAP2 GRHL1 GRINA GRN H4C1 HDHD3 HMCES HNRNPA0 HTR1F HYAL2 HYAL3 HYOU1 ICAM3 IDI2 IFRD2 IL1RAP IL4 IMP4 ING2 INPP5K INTS15 INTS9 IPO13 ITPK1 JADE2 KANSL2 KCND3 KCNE2 KCNRG KCTD14 KDM5D KIAA1191 KIF14 KIF1C KIRREL1 KIT KLC2 KLF10 KLF11 KLHDC4 KLRC1 KNL1 KRTAP4-7 KRTAP9-4 KSR1 L3MBTL3 LATS2 LDLRAD1 LEO1 LILRA5 LIMK1 LOC128125822 LPAR3 LPCAT4 LRP10 LRP3 LRRC47 LRRC69 MAMDC2 MAN1C1 MAN2A2 MAN2B1 MAP3K15 MAP3K6 MAU2 MCAM MCM6 MCRIP1 MDH1B MED11 MGAT4B MGLL MIS18A MISP3 MKI67 MLEC MLPH MLST8 MMP13 MPI MRAP2 MRGBP MRPL34 MRPL4 MRPS26 MRTO4 MTSS2 MUC15 MVB12B MYL7 NAB2 NABP2 NARF NAXE NCDN NDUFA2 NDUFA3 NEK6 NEMP1 NEU1 NFS1 NOC2L NOSIP NPAS2 NPBWR2 NPRL2 NPTX1 NR1D1 NR1H3 NR2C2AP NRBP1 NT5C3B NTAN1 NTHL1 NUBP2 NUDT16 NYNRIN OCM2 OLFML2B OR10J1 OR2V2 OR52R1 OR6B3 OR6F1 ORMDL3 OSBPL10 OSBPL6 PABPN1 PAQR7 PBOV1 PCBD1 PCDHB7 PDCD11 PDE7B PEA15 PEMT PES1 PFKFB2 PGAP6 PGC PHB1 PHF2 PHF23 PHLPP2 PIEZO1 PIGZ PIH1D1 PIMREG PINLYP PITPNC1 PLAT PLD3 PLPP2 PLXNA1 PLXNC1 PODNL1 POLE2 POLR1H PPIH PRDM11 PRELID1 PRICKLE3 PRPF4 PRXL2B PSKH1 PSMD7 PTDSS2 PTPA PTPRE PWWP3A RAB15 RAB20 RAB29 RAB3A RABEPK RANBP10 RANBP3 RARA RASL11B RBBP9 RBM24 REEP4 RETREG2 RFLNB RFPL4B RHBDD2 RHOQ RHOT2 RILPL1 RITA1 RNF122 RNF26 RNF38 RPA1 RPAIN RPL22 RPL23A RPS26 RWDD2A RYBP S100A7A SARM1 SCAMP2 SCAMP4 SCUBE3 SERPINB3 SERPINB9 SGK1 SGSH SHARPIN SHLD1 SIAE SIMC1 SIRAL1 SLC12A4 SLC16A12 SLC16A6 SLC22A5 SLC25A11 SLC25A13 SLC25A19 SLC27A4 SLC41A3 SLC46A1 SLC4A11 SLC66A2 SLC67A1 SLC6A6 SLC75A1 SLC9A1 SMAD7 SMG9 SMIM29 SMUG1 SNRPN SNTN SNX12 SNX32 SOWAHC SOX13 SPRING1 SRM SRPRA SSNA1 STAT5A STIM1 STK32B STRIP1 STX19 SULT1C3 SYMPK SYS1 SYVN1 TANC1 TBC1D13 TBP TCEAL5 TCF21 TDP1 TEX2 TEX264 TGFBR2 THAP7 THBS4 THEM6 TIMM10 TIMM29 TIMP3 TJAP1 TMBIM1 TMCO6 TMEM109 TMEM127 TMEM129 TMEM134 TMEM150A TMEM154 TMEM160 TMEM161A TMEM178A TMEM185B TMEM198 TMEM214 TMEM222 TMEM259 TMEM39A TMEM41A TMEM86A TNFRSF12A TNFRSF17 TOP2A TOP6BL TOR1B TPRG1L TRAPPC3 TRIB2 TRIM27 TRIM47 TSR2 TST TTK TTL TTLL4 TTLL9 TXNRD2 TYRO3 UBAC2 UBALD1 UBE2D4 UBE2M UBE2Q1 UMPS UPK1A UPK2 URM1 USE1 USF2 USP19 USP27X USP31 VAC14 VEGFB VPS18 VPS25 VTN WDR45 WDR81 WDR91 WRAP53 WTIP WWP2 XPO6 YIF1A YIPF1 ZBTB2 ZC4H2 ZDHHC14 ZDHHC18 ZFAND2A ZFYVE26 ZHX2 ZKSCAN2 ZNF213 ZNF230 ZNF362 ZNF395 ZNF467 ZNF683 ZNF768 ZNF860 ZNHIT3 ZNRF3 ZSWIM4

Column: 12943_2021_1367_MOESM2_ESM.xlsx-Additional_File_2-gene_symbol
Genes (522): AAR2 ABCC8 ACAD8 ACD ACP5 ACSF2 ADAMTS2 ADCK1 AHCY AIMP2 AKR1A1 ALG3 AMIGO1 ANGPTL4 ANLN AP3M2 APEH APEX2 APH1A ARAF ARF3 ARHGAP11A ARHGEF11 ARHGEF5 ARSA ASB13 ASPM ATAD3C ATG101 ATP13A2 ATP6V0B ATP6V0D1 ATP6V1G1 AXIN1 B3GLCT B3GNT9 BBLN BCL2L1 BEND3 BET1L BLTP2 BRAT1 BRI3 BRI3BP BUB1 BUD23 C1orf105 C1orf56 C9orf78 CAB39L CABLES2 CADM4 CAP2 CBX4 CBY1 CCDC134 CCL11 CCL3 CCND1 CD177 CD53 CDC34 CDH24 CDIPT CENPF CEP55 CERS4 CHCHD6 CHI3L1 CIAO2B CIAO3 CIB1 CLDN34 CLMB CLPP CLPTM1 CMKLR1 CMTM4 CNPPD1 CNTN4 COL8A2 COPE COPRS COPS3 COQ6 COX6B2 CPB2 CPNE8 CPO CPQ CPSF1 CPSF4 CPXM2 CST2 CSTF2 CT45A10 CTCF CTSF CTSH CWF19L1 CXCL16 CYC1 CYP11B1 CYP2F1 DCAF15 DCLRE1B DEF8 DGCR2 DGCR6L DHRS7B DHRS7C DHX16 DHX30 DKK1 DLGAP5 DNAAF5 DNASE2 DPAGT1 DUS1L DUSP22 DUSP3 DVL3 EDF1 EEFSEC EFHD2 EFNA3 EFNB3 EIF4E1B ELOVL6 ENG EPAS1 EPS15L1 ERAL1 ERP29 ETV1 ETV5 EVI2A EXOSC2 FAAP24 FAM168A FAM89A FBF1 FBXL22 FBXO31 FBXW5 FCAR FCGRT FGFR1 FLII FLYWCH2 FOXC1 FTSJ3 GALNS GATA3 GATD1 GDF15 GEMIN6 GET3 GFUS GGTLC2 GLI4 GLMP GNPTG GORASP1 GPAT4 GPKOW GPRIN2 GRAP2 GRHL1 GRINA GRN H4C1 HDHD3 HMCES HNRNPA0 HTR1F HYAL2 HYAL3 HYOU1 ICAM3 IDI2 IFRD2 IL1RAP IL4 IMP4 ING2 INPP5K INTS15 INTS9 IPO13 ITPK1 JADE2 KANSL2 KCND3 KCNE2 KCNRG KCTD14 KDM5D KIAA1191 KIF14 KIF1C KIRREL1 KIT KLC2 KLF10 KLF11 KLHDC4 KLRC1 KNL1 KRTAP4-7 KRTAP9-4 KSR1 L3MBTL3 LATS2 LDLRAD1 LEO1 LILRA5 LIMK1 LOC128125822 LPAR3 LPCAT4 LRP10 LRP3 LRRC47 LRRC69 MAMDC2 MAN1C1 MAN2A2 MAN2B1 MAP3K15 MAP3K6 MAU2 MCAM MCM6 MCRIP1 MDH1B MED11 MGAT4B MGLL MIS18A MISP3 MKI67 MLEC MLPH MLST8 MMP13 MPI MRAP2 MRGBP MRPL34 MRPL4 MRPS26 MRTO4 MTSS2 MUC15 MVB12B MYL7 NAB2 NABP2 NARF NAXE NCDN NDUFA2 NDUFA3 NEK6 NEMP1 NEU1 NFS1 NOC2L NOSIP NPAS2 NPBWR2 NPEPL1 NPRL2 NPTX1 NR1D1 NR1H3 NR2C2AP NRBP1 NT5C3B NTAN1 NTHL1 NUBP2 NUDT16 NYNRIN OCM2 OLFML2B OR10J1 OR2V2 OR52R1 OR6B3 OR6F1 ORMDL3 OSBPL10 OSBPL6 PABPN1 PAQR7 PBOV1 PCBD1 PCDHB7 PDCD11 PDE7B PEA15 PEMT PES1 PFKFB2 PGAP6 PGC PHB1 PHF2 PHF23 PHLPP2 PIEZO1 PIGZ PIH1D1 PIMREG PINLYP PITPNC1 PLAT PLD3 PLPP2 PLXNA1 PLXNC1 PODNL1 POLE2 POLR1H PPIH PRDM11 PRELID1 PRICKLE3 PRPF4 PRXL2B PSKH1 PSMD7 PTDSS2 PTPA PTPRE PWWP3A RAB15 RAB20 RAB29 RAB3A RABEPK RANBP10 RANBP3 RARA RASL11B RBBP9 RBM24 REEP4 RETREG2 RFLNB RFPL4B RHBDD2 RHOQ RHOT2 RILPL1 RITA1 RNF122 RNF26 RNF38 RPA1 RPAIN RPL22 RPL23A RPS26 RWDD2A RYBP S100A7A SARM1 SCAMP2 SCAMP4 SCNM1 SCUBE3 SERPINB3 SERPINB9 SGK1 SGSH SHARPIN SHLD1 SIAE SIMC1 SIRAL1 SLC12A4 SLC16A12 SLC16A6 SLC22A5 SLC25A11 SLC25A13 SLC25A19 SLC27A4 SLC41A3 SLC46A1 SLC4A11 SLC66A2 SLC67A1 SLC6A6 SLC75A1 SLC9A1 SMAD7 SMG9 SMIM29 SMUG1 SNRPN SNTN SNX12 SNX32 SOWAHC SOX13 SPRING1 SRM SRPRA SSNA1 STAT5A STIM1 STK32B STRIP1 STX19 SULT1C3 SYMPK SYS1 SYVN1 TANC1 TBC1D13 TBP TCEAL5 TCF21 TDP1 TEX2 TEX264 TGFBR2 THAP7 THBS4 THEM6 TIMM10 TIMM29 TIMP3 TJAP1 TMBIM1 TMCO6 TMEM109 TMEM127 TMEM129 TMEM134 TMEM150A TMEM154 TMEM160 TMEM161A TMEM178A TMEM185B TMEM198 TMEM214 TMEM222 TMEM259 TMEM39A TMEM41A TMEM86A TNFRSF12A TNFRSF17 TOP2A TOP6BL TOR1B TPRG1L TRAPPC3 TRIB2 TRIM27 TRIM47 TSR2 TST TTK TTL TTLL4 TTLL9 TXNRD2 TYRO3 UBAC2 UBALD1 UBE2D4 UBE2M UBE2Q1 UMPS UPK1A UPK2 URM1 USE1 USF2 USP19 USP27X USP31 VAC14 VEGFB VPS18 VPS25 VTN WDR45 WDR81 WDR91 WRAP53 WTIP WWP2 XPO6 YIF1A YIPF1 ZBTB2 ZC4H2 ZDHHC14 ZDHHC18 ZFAND2A ZFYVE26 ZHX2 ZKSCAN2 ZNF213 ZNF230 ZNF362 ZNF395 ZNF467 ZNF683 ZNF768 ZNF860 ZNHIT3 ZNRF3 ZSWIM4

Column: 12943_2021_1367_MOESM4_ESM.xlsx-Additional_File_4-ENSG_ID
Caption: over-distributed ncRNA genes in CAF-derived exosomes previously described by our group [10] (Additional file **4**)  Additional file 4. List of the 67 genes included in the “CAF-derived exosomes signature”. For each gene the table gives the gene symbol and the ENSEMBL gene id (ENSG)
Genes (65): AKT1 ANTXR1 ATM AXIN2 BAX BCAR3 BRCA1 CD82 CHRNA3 CSF1 CSF1R CSF3 CTTN CUX1 DAB2 DPH1 ECRG4 EIF4G1 EP300 EPCAM EPDR1 ERBB2 ESR1 FBXW7 FGFR4 FH HIP1 HMMR HRAS KLF6 LYPLA2 MAP2K4 MAX MDM2 MSH2 MSH6 MUTYH NAMPT NCOA1 NCOA3 NEMF NFXL1 PALB2 PALLD POLD1 PTK7 PTPRK QKI RAD51D RAD54L RASSF1 RHBDF2 RNF43 RSPO2 SMAD2 ST13 STARD10 TBL1XR1 TCF7L2 THPO TPD52 TSG101 VGLL3 WNK2 XRCC3

Column: 12943_2021_1367_MOESM4_ESM.xlsx-Additional_File_4-gene_symbol
Genes (64): AKT1 ATM ATR AXIN2 BAX BCAR3 BRCA1 CD82 CHRNA3 CSF1 CSF1R CSF3 CTTN CUX1 DAB2 DPH1 ECRG4 EIF4G1 EP300 EPCAM EPDR1 ERBB2 ESR1 FBXW7 FGFR4 FH HIP1 HMMR HRAS KLF6 MAP2K4 MAX MDM2 MSH2 MSH6 MUTYH NAMPT NCOA3 NEMF NFXL1 PALB2 PALLD POLD1 PTK7 PTPRK QKI RAD51D RAD54L RASSF1 RHBDF2 RNF43 RSPO2 SMAD2 SRC ST13 STARD10 TBL1XR1 TCF7L2 TPD52 TPO TSG101 VGLL3 WNK2 XRCC3

Column: 12943_2021_1367_MOESM6_ESM.xlsx-Additional_File_6-ENSG_ID; 12943_2021_1367_MOESM6_ESM.xlsx-Additional_File_6-Symbol
Caption: overlapped in the classification of patients as at high or low risk of death (82.**6**)  Additional file 6. Top 50 genes of each signature (CAF-signature in blue and CAF-derived exosomes signature in green) and the beta-values corresponding to each gene provided by Cox. * non-coding genes
Genes (45): AIMP2 APEH BEND3 BRI3 BUD23 CCDC134 CPSF4 DGCR2 DHX30 DUS1L EEFSEC EFNB3 EXOSC2 FTSJ3 GNPTG HMCES HNRNPA0 IFRD2 IL1RAP IL4 MLEC NPRL2 PDE7B PES1 POLR1H PRDM11 PRELID1 PSKH1 RABEPK RANBP3 RASL11B RITA1 SARM1 SIAE SLC12A4 SNTN SOX13 SPRING1 STRIP1 TEX264 TTLL4 TXNRD2 UMPS USP19 WDR91

Column: 12943_2021_1367_MOESM6_ESM.xlsx-Additional_File_6-ENSG_ID_1; 12943_2021_1367_MOESM6_ESM.xlsx-Additional_File_6-Symbol_1
Genes (50): AKT1 ANTXR1 ATM AXIN2 BAX BCAR3 BRCA1 CHRNA3 CSF1 CSF1R CTTN CUX1 DAB2 ECRG4 EPCAM ERBB2 ESR1 FBXW7 FGFR4 FH HIP1 HMMR HRAS KLF6 LYPLA2 MAX MDM2 MSH2 MSH6 MUTYH NCOA1 NEMF NFXL1 PALB2 PALLD PTK7 PTPRK QKI RAD54L RASSF1 RHBDF2 RNF43 SMAD2 ST13 STARD10 THPO TSG101 VGLL3 WNK2 XRCC3
